Source: Rummagene, which extracts columns of genes from supplementary tables. Genes are given as human symbols even where the study used another organism, and not in the table's order.

Genes (5): HP CFTR CFB OCA2 CP
Column: 41598_2017_11311_MOESM2_ESM.xls-Family_relative_abundance_Singl-Type; 41598_2017_11311_MOESM2_ESM.xls-Genus_relative_abundance_Single-Type
Caption: Supplementary Table

Paper: PMC5595837
